Paper: PMC9946110
Gene lists read by software from the paper's tables and supplementary files (Rummagene). Names were converted to human gene symbols, whatever the organism studied; row order is not kept.

Column: fphar-14-1081980.nxml--Target_genes
Caption: manufacturer. Forward and reverse primers were obtained from Generay Biotechnology and are listed in **Table 1**  Clinical features and correlations to GLS, HIF1-α, mTOR, TNF, p53 for the 29 ezetimibe targeted genes marked by the Comparative Toxicogenomics Database and DrugbankGLSNPC1L1HMGCRAPOA1LDLRSREBF2ABCB11CRPSREBF1TNFABCA1NR1H2PCSK9PGRPLA2G7RARGSCARB1UGT1A1UGT1A3UGT2B15UGT2B7SOAT1ANPEPCYP3A4CYP2C8ABCC2ABCB1ABCC3SLCO1B1ABCG2
Genes (30): RARG SREBF1 NR1H2 UGT2B7 ABCC3 ABCG2 PCSK9 SCARB1 ANPEP HMGCR ABCB11 UGT1A3 ABCB1 NPC1L1 LDLR CRP ABCA1 SOAT1 PLA2G7 CYP3A4 ABCC2 SLCO1B1 APOA1 CYP2C8 TNF SREBF2 UGT2B15 GLS UGT1A1 PGR
